Paper: PMC12018114
Source: Rummagene, which extracts columns of genes from supplementary tables. Genes are given as human symbols even where the study used another organism, and not in the table's order.

Column: mmc4.pdf-9-Unnamed_2; mmc4.pdf-10-Unnamed_3
Genes (38): TPI1, CPT1A, HADH, IDH3B, ACADVL, ACAA1, IDH2, ACSL1, PFKP, IDH1, GAPDH, ACSL4, LDHA, ACADS, OGDHL, ACLY, CS, HK2, CPT2, ACSL3, MDH2, PFKL, IDH3A, PKM, ACADSB, ENO1, GPI, PGAM1, ALDOC, PGK1, ACOX1, ACSL5, ALDOA, PGAM2, ENO3, ACSS2, EHHADH, PFKM

Column: mmc4.pdf-9-Unnamed_6; mmc4.pdf-10-Unnamed_6
Genes (36): MED24, POLR2D, MED10, NFKB1, TAF13, FOSL1, GTF2E2, TAF1B, GTF3C5, TAF2, ELOA, POLR1E, GTF2A2, GTF2F2, PPARGC1A, MED6, RSF1, TAF1C, TAF11, POLRMT, E2F3, MED17, TFB2M, MED15, POLR3H, GTF2F1, TFAM, SRF, TAF4B, GTF3C1, DR1, CAVIN1, POLR1F, ELOC, MED26, GTF3C4

Column: mmc4.pdf-9-Unnamed_9
Genes (38): RPL18, RPS4X, RPL5, RPS3, RPL11, RPLP2, RPL9, RPL10A, MRPL13, FAU, RPL4, RPL22L1, RPS21, RPS3A, RPS5, RPL27A, RPL35A, RPL8, RPL36, RPS15, RPL6, RPL27, RPL37A, RPL17, RPS20, RPS27A, RPL19, RPS24, RPL14, RPS2, RPL38, RPS23, RPL35, RPL26, RPL30, RPS19, RPS13, RPL24

Column: mmc4.pdf-10-Unnamed_9
Genes (41): RPL9, RPS19, RPL36, RPL38, MRPL13, RPL24, RPS6, RPS20, RPLP2, RPL14, RPS3A, RPL5, RPL35A, RPL4, RPL35, RPL22L1, RPL26, RPS24, RPS2, RPS23, RPL19, RPS27A, RPL18, FAU, RPL37A, RPL10A, RPS4X, RPL6, RPL30, RPL27A, RPS15, UBA52, RPS21, RPL17, RPL11, RPS8, RPS13, RPS3, RPL8, RPL27, RPS5
